Source: Rummagene, which extracts columns of genes from supplementary tables. Genes are given as human symbols even where the study used another organism, and not in the table's order.

Genes (232): ABO, ACAP3, ACMSD, ADAMTS3, ADIPOR1, ADORA3, AGAP3, AKAP1, AKAP10, AKAP13, ANKRD44, ANO7, AP2B1, ARAP1, ARHGAP17, ARID1A, ARL15, ARMH1, ASCL2, ATE1, ATG4B, ATXN7L1, B4GALT5, BAALC, BACH1, BAIAP2L2, BANP, BCL2L10, BTBD8, C3, CADPS, CADPS2, CAMK1D, CBX6, CCDC30, CCDC40, CCDC70, CCNI2, CD163L1, CDC123, CDC42BPB, CDKAL1, CDX1, CENPK, CFAP95, CFTR, CHD7, CHLSN, CHP1, CLGN, CLYBL, CNIH3, CNOT12, CNTN4, COP1, CORO2B, CP, CREB3L3, CREM, CSN1S1, CST5, CTSD, CTSS, CUX2, DELE1, DLC1, DLST, DNAH3, DOCK7, DTX4, DUSP29, ELF3, ENOPH1, ENPEP, ENTPD8, EPB41L2, ERFE, EVC, EYA2, FAM169A, FLII, FMNL2, FNIP1, FRMD3, FXYD1, GALNT2, GALNTL6, GCLM, GLIS3, GMCL1, GML, GOSR2, GRK5, GRTP1, H1-1, HAL, HEY1, HJV, HSF1, IL36R, INTS10, INTS3, IPO5, ITIH4, ITPRIP, JAZF1, KCNQ1, KIAA0319L, KIAA1671, KIF13A, KLHDC8B, KRT33B, KRT34, LARP7, LEFTY1, LMTK1, LPAR3, LPXN, LRRC75A, LTBP3, MAGI1, MALRD1, MAML2, MAP3K11, MCCC1, MEIS2, MGMT, MGRN1, MIER1, MIF4GD, MIOS, MKKS, MME, MON2, MPP4, MSX1, MTHFD1L, MTSS2, MYO18A, MYORG, NADSYN1, NARS2, NEURL1B, NFATC3, NFIA, NHERF2, NKAIN2, NOL7, NRG1, NSMAF, NTRK2, NUP62, OASL, PAX2, PC, PCDHA1, PCYOX1L, PDIA5, PEX14, PHRF1, PLA2G7, PPP1CC, PPP1R14C, PRKCE, PROSER2, PSMA1, PSMD1, PTPN14, RAB3B, RAI1, RALGAPA2, RAMAC, RANGAP1, RARA, RASSF5, RDX, RIPOR2, SAMD9, SCAF11, SCEL, SCRT1, SCUBE2, SFT2D3, SHANK2, SIK2, SLC25A29, SLC2A4RG, SLC41A3, SLC7A1, SMU1, SMURF1, SPHK2, SPIDR, SPOP, SPRYD3, STEAP1, STEAP3, STX11, TADA2B, TANK, TAP1, TARM1, TBCK, TBX1, TBX4, TIE1, TMEM88, TNFRSF19, TNS3, TOM1L1, TOR4A, TRABD, TRIM14, TRPC6, TTC22, UGP2, UGT8, UNC45A, VILL, VPS13B, WDR88, WDR90, WHR1, WWOX, XRN1, ZFPM1, ZMIZ1, ZMIZ2, ZNF133, ZNF331, ZNF492, ZNF608
Column: HEP4-6-2132-s007.xlsx-Supplemental_Table_3-Unnamed_10
Caption: methylated probe mapping to shores, shelves, and open sea was observed (Figure 6B; Tables **S3**)  Table S3  Click here for additional data file

Genes (922): AAK1, AASS, ABCA2, ABCA6, ABCA7, ABCA9, ABCB5, ABCB8, ABCC10, ABCC2, ACAN, ACAP2, ACO1, ACRBP, ACSM2B, ACTBL2, ACTG1, ACTN2, ACYP2, ADARB1, ADCY6, ADGB, ADGRA2, ADGRB2, ADGRV1, AFF3, AFG2B, AGAP3, AHNAK, AHNAK2, AK2, AK7, ALDH1L1, ALDH3B2, ALDH8A1, ALG1L2, ALPG, AMBN, AMOTL2, AMPD3, ANGPTL3, ANK1, ANK2, ANK3, ANKH, ANKRD11, ANKRD23, ANKS1A, ANO7, ANO9, AP1S1, AQP12A, AQP12B, ARAP3, AREL1, ARHGAP10, ARHGAP21, ARHGAP44, ARHGAP9, ARHGEF18, ARHGEF35, ARID1B, ARK2N, ARMC2, ARMC5, ASB10, ASB16, ASCL5, ATG2B, ATM, ATOSA, ATOSB, ATP10A, ATP5PO, ATP6V0A2, ATP6V0A4, ATP8B1, ATXN2, ATXN2L, AZIN1, B3GAT3, BCAM, BCAR3, BCAT1, BCO1, BCOR, BCR, BIRC6, BMP15, BMP4, BMPER, BMPR2, BPHL, BRDT, BRIX1, BRME1, BRPF3, BSN, BTNL8, C11orf42, C18orf63, C1GALT1C1, C1orf159, C1orf198, C21orf91, C2CD3, C5orf22, C6orf89, CACNA1S, CADM1, CALHM6, CALY, CAPRIN2, CAPZA3, CASKIN2, CASP1, CAVIN4, CBY3, CCDC40, CCDC50, CCDC85B, CCDC88B, CCDC88C, CCDC97, CCKBR, CCL4, CD163L1, CD164L2, CD180, CD68, CD84, CDC27, CDC42EP1, CDCA2, CDH23, CDK11B, CDK13, CDK5RAP1, CELSR1, CEP120, CEP170, CES3, CES4A, CFAP206, CFAP92, CFAP95, CFAP99, CFB, CFH, CFHR5, CHEK2, CHKB, CHRNA3, CHST10, CHST3, CHST5, CILK1, CLEC14A, CLN3, CLP1, CMBL, CNTLN, CNTN6, CNTNAP3B, CNTRL, COBL, COL11A2, COL14A1, COL19A1, COL2A1, COL6A3, COL6A5, COPE, COPS6, COQ6, COX10, CPAP, CPED1, CRACD, CROCC, CRTAM, CRYBB1, CSMD1, CSMD3, CSPG4, CTCFL, CTDP1, CTDSP2, CTNNB1, CYP2A6, CYS1, DAAM2, DACH1, DACT3, DCUN1D4, DDR1, DDX54, DENND1A, DENND3, DHX29, DHX38, DHX9, DICER1, DLG5, DLK2, DMXL1, DNAH1, DNAH2, DNAH6, DNAH7, DNAJA3, DNAJB12, DNMT3L, DOCK10, DOCK3, DOP1B, DPH1, DPP3, DSCAML1, DUOX2, DUOXA1, DVL1, DYNC2H1, EEF1AKMT3, EEF1D, EEPD1, EFCAB6, EGF, ELF5, ELMOD1, ELOVL1, ELP1, EML6, ENAH, ENTPD2, ENTPD4, EOMES, EPHA1, EPHB6, EPN3, EPPK1, ERBB2, ERC2, ERICH4, ERVV-2, EVI2A, EVPL, EXOG, EXTL3, F2R, FAM117A, FAM171B, FAM178B, FAM53C, FAM90A1, FARP2, FAT1, FAT2, FBH1, FBN3, FBRSL1, FBXO34, FCGBP, FCRL4, FER1L5, FERMT3, FGFR1, FHAD1, FIG4, FKBP10, FLG, FLG2, FLII, FMN2, FMR1, FNBP4, FOXA3, FOXQ1, FOXRED2, FRAS1, FRMD4A, FRY, FSCN2, FUBP3, FZD9, GAA, GALNT14, GALNT2, GALNT6, GATD1, GBP3, GCFC2, GCN1, GDAP1L1, GDPD5, GJB5, GLIPR1, GLOD5, GLP1R, GLP2R, GLRA3, GLUD2, GNAZ, GOLGA7, GOLGA8O, GOLGB1, GOLPH3, GPALPP1, GPANK1, GPATCH2, GPATCH2L, GPBP1, GPLD1, GPR173, GPR180, GRHL1, GRIN2C, GSG1, GUCY2C, HABP2, HEATR4, HEATR5B, HECTD4, HECW2, HEG1, HELZ2, HEPHL1, HID1, HIF3A, HIPK3, HKDC1, HLA-DPA1, HLA-G, HMX2, HNRNPC, HOXA4, HRC, HRNR, HSD17B2, HTR3A, HYAL4, HYDIN, ICA1, IDH3A, IFRD2, IFT80, IGF1R, IGHMBP2, IGSF1, IGSF10, IHH, IL11, IL15, IMPG2, INPP5J, INTS8, IPO5, IQCN, IQSEC1, IQSEC3, ISG20, ISYNA1, ITGA4, ITGA8, ITGB2, ITGB5, ITPKB, ITPR3, ITPRID2, JADE2, JAKMIP3, JMJD4, JPH3, JUP, KALRN, KANK2, KBTBD6, KCNAB2, KCNJ3, KCNJ6, KCNK12, KCNMB4, KDM2A, KIAA1549L, KIF1C, KIF26A, KIF26B, KIFC3, KLHL26, KMT2A, KMT2C, KMT2D, KPNA5, KRABD1, KRT17, KRT19, KRT26, KRT34, KRT36, KRT7, KRT74, KRT75, KRT82, KRTAP10-8, KRTAP4-6, KRTAP9-7, LAMA3, LAMB1, LAMB3, LARP1B, LARS2, LCA5, LCA5L, LCORL, LDHD, LEF1, LEMD2, LEPR, LILRA1, LMBR1, LMNTD2, LMOD2, LPA, LPAR4, LPCAT2, LRIT3, LRPPRC, LRRC9, LRRFIP1, LRRK1, LRRN2, LRTM2, LRTM3, LSR, LTBP1, M1AP, MAB21L4, MACF1, MAGEC3, MALL, MAML3, MAN2A2, MAP2, MAP3K4, MAP6, MAPK12, MAZ, MCPH1, MED27, MEGF11, MEGF8, MEP1B, MGA, MGAM, MIB2, MIDEAS, MIS18A, MLKL, MMP10, MMP15, MMP25, MMRN1, MMS22L, MN1, MORC2, MOXD1, MPDZ, MPP7, MRC2, MRGPRG, MRI1, MRM3, MROH2A, MRPL13, MRPL46, MRPL51, MRPS24, MSI1, MTSS1, MUC12, MUC17, MUC19, MUC21, MUC22, MUC4, MUC5B, MYCT1, MYH11, MYH2, MYO1A, MYO1E, MYO1H, MYO7B, MYO9A, MYOF, MYOM1, MYOM2, N4BP2, NAPRT, NBEAL2, NCOA6, NCR1, NDUFAF2, NECAB2, NECTIN3, NELL2, NENF, NETO2, NFRKB, NFS1, NINL, NKD2, NLRP7, NOB1, NOS1, NOS1AP, NOX5, NPIPB11, NPLOC4, NPR3, NRDC, NRDE2, NRK, NRP2, NRXN1, NUBPL, NUDT8, NUP62, NUTM2E, ODAD1, OR1J1, OR2A5, OR2J3, OR2T1, OR2T33, OR2T34, OR4K1, OR51A7, OR51G2, OR52I2, OR52K1, OR52K2, OR5P3, OR6T1, OSGEPL1, OTOR, OXTR, PACS1, PAGE3, PAK2, PAMR1, PARL, PARP10, PARVB, PATJ, PAWR, PBX2, PCDH15, PCDHA5, PCDHB3, PCDHGA6, PCDHGA9, PCNT, PCNX1, PCSK5, PDE5A, PDGFRL, PDLIM2, PDX1, PDZD2, PDZD7, PER2, PGBD2, PHC3, PHF2, PHGR1, PHLPP1, PHYKPL, PIDD1, PIEZO1, PIGC, PIGR, PIGZ, PITPNM1, PKD1, PKHD1, PKM, PKP4, PLAC8L1, PLCB1, PLCZ1, PLEC, PLEKHA6, PLEKHB1, PLEKHG5, PLG, PLPPR3, PLXNA3, PLXNB1, PMP2, POGZ, POLG, POLR3GL, POLRMT, POTEF, POTEG, POTEM, PPM1K, PPP1R13B, PPP3CA, PPP3CB, PPP4R3C, PPP4R4, PRAMEF4, PRB3, PRKACB, PRKD3, PRR12, PRRC2A, PRSS35, PRSS36, PRSS58, PSD, PSG5, PSKH2, PSRC1, PTCD3, PTCH2, PTER, PTGDR, PTH2, PTPDC1, PTPRH, PTPRQ, PTPRS, PXYLP1, QRICH2, QSER1, R3HCC1L, RAB11FIP3, RAB1A, RAB4B, RACGAP1, RALGDS, RALY, RARA, RARRES1, RASAL3, RASSF2, RAX, RBMXL1, RCBTB1, RCC1, REST, RETNLB, RFT1, RFWD3, RFX1, RFX8, RGPD3, RGS12, RGS3, RHPN2, RIC8A, RIGI, RIN3, RMND1, RNF126, RNF148, RNF168, RNF169, RNF17, RNF180, RNF186, RNF212, ROBO2, ROBO3, ROS1, RPL15, RPSA, RREB1, RRP8, RSAD1, RSKR, RTKN2, RTL1, RTTN, RYR1, RYR3, S1PR3, SACS, SALL3, SAMD9L, SAPCD2, SBK3, SCAF1, SCARF1, SCGB1A1, SCN5A, SCNN1D, SCRN2, SDC1, SDK1, SDK2, SEC14L1, SELENOS, SEMA3G, SEMA4C, SEMA4F, SEMA6A, SENP5, SEPTIN1, SEPTIN14, SEPTIN2, SEPTIN5, SERPINC1, SH3PXD2B, SH3TC2, SHANK1, SHANK3, SHCBP1, SI, SIGLEC7, SKI, SLC19A1, SLC22A10, SLC22A2, SLC24A2, SLC25A2, SLC28A1, SLC35A2, SLC35G2, SLC39A2, SLC67A1, SLCO1B1, SLFN11, SLIT3, SNPH, SOD3, SORBS3, SOX4, SPATA31A6, SPATA31E1, SPATA31F1, SPATS2L, SPDL1, SPEM2, SPG7, SPHKAP, SPINK5, SPMIP7, SPPL2C, SPRR2E, SPSB3, SQLE, SRCAP, SRPK2, SRPX2, SRRM2, SRRT, SS18L1, SSC5D, STIM1, STK3, STK31, STX16, SVIL, SYK, SYNE1, SYNE2, SYT3, SYT8, SYT9, SYTL1, TAF12, TAF1B, TARS2, TAS2R46, TBC1D24, TBC1D9B, TCF20, TCF3, TCOF1, TDRD1, TECTB, TEKT4, TELO2, TEX13C, TEX52, TFRC, TGM5, TGM7, THADA, THAP2, TINAG, TLE2, TLE6, TLR3, TLX3, TM2D3, TMEM132A, TMEM132E, TMEM14B, TMEM200B, TMEM214, TMEM238, TMEM41A, TMEM45B, TMEM80, TNFRSF11B, TNFRSF1A, TNFSF10, TNKS2, TNRC6A, TNS3, TOGARAM2, TP53I3, TP53TG5, TPGS1, TPR, TPSG1, TRABD2B, TRIM28, TRIM33, TRIM48, TRIM49B, TRIM5, TRIM62, TRIM63, TRIM71, TRIOBP, TRIP10, TRIP6, TRPM1, TSBP1, TSC2, TSC22D2, TSEN54, TSPAN11, TSPAN18, TSR1, TSSC4, TTBK1, TTC28, TTF2, TTLL11, TTLL5, TTLL7, TTLL8, TTN, TUBA3C, TUBA3E, TUBB8B, TULP3, UBA7, UBAP1L, UBR4, UGT2B10, ULK2, UNC13A, UNC45B, UNC5C, UNC80, UNCX, USF3, USH2A, USP10, USP20, USP40, USP7, UTP20, UTS2B, VAV1, VAV3, VMAC, VPS13A, VPS13D, VWDE, VWF, WDR11, WDR90, WDR97, WDSUB1, WFS1, WNK4, WTIP, XDH, XIRP2, XRN1, XRN2, XRRA1, XYLT1, YIPF5, YLPM1, YRDC, ZBTB47, ZBTB7A, ZMIZ1, ZMIZ2, ZNF101, ZNF157, ZNF181, ZNF189, ZNF195, ZNF222, ZNF226, ZNF251, ZNF318, ZNF395, ZNF471, ZNF479, ZNF486, ZNF516, ZNF564, ZNF592, ZNF664, ZNF676, ZNF677, ZNF700, ZNF71, ZNF714, ZSWIM4
Column: HEP4-6-2132-s005.xlsx-Supplemental_Table_1-Unnamed_7
Caption: overall, with an average of 11.6 ± 4.6 non‐synonymous mutations (Figure 1B and Table **S1**)  Table S1  Click here for additional data file

Paper: PMC9315120
